Paper: PMC7212295 (part 8 of 11)
Source: Rummagene, which extracts columns of genes from supplementary tables. Genes are given as human symbols even where the study used another organism, and not in the table's order.

Column: 9426204.f12.xlsx-B_Cellular_Component-Unnamed_23
Caption: Supplementary Table 3: sequences of primers used for RT-qPCR  Click here for additional data file
Genes (53): GEN1, POLR2F, COBL, CUL4A, IDH1, RAB5A, FNDC1, HORMAD2, CIMAP3, NHLRC2, VCL, DNAJC3, CD36, CD164, CYB561A3, GABRA4, ATRX, RAB2A, SFPQ, KATNAL1, TRIM27, LPIN1, BCKDHB, SLU7, NFIB, CMTM6, TUBB, AIFM1, SCAF11, PTPN2, TMED2, CD93, STARD3NL, ACTR3, ACOX1, PDK1, ITGAV, NHLRC3, NCOA1, KLF11, DST, TGFBR2, PPP1R12A, PUM2, PIAS1, VTI1B, SMARCC1, STX7, KATNAL2, SLC11A2, ACTN1, DNM3, TBCK

Column: 9426204.f12.xlsx-B_Cellular_Component-Unnamed_24
Caption: Supplementary Table 3: sequences of primers used for RT-qPCR  Click here for additional data file
Genes (51): CKAP2L, SCAMP1, KBTBD3, NFAM1, B2M, ISOC1, EPN3, NHLRC2, TRPC4, CPSF6, SNRPB2, CD47, BCAS2, SLC30A6, SCAF11, PIKFYVE, TUBB, RRAGD, AGL, MINPP1, STX7, SLC25A46, SPECC1L, SARNP, IDH1, FNDC1, PPIA, PAWR, RAE1, PLAUR, SKIC3, DARS2, HORMAD1, TIMM17A, SLC6A11, APPL1, SLC30A5, SLC30A9, NEDD1, BNIP3, LIG4, CREB1, TSC1, MKKS, APC, EEF1A1, NF1, BET1, SLC11A2, EID1, KLF11

Column: 9426204.f12.xlsx-B_Cellular_Component-Unnamed_25
Caption: Supplementary Table 3: sequences of primers used for RT-qPCR  Click here for additional data file
Genes (49): ATRX, USP8, SURF4, COBL, CD36, MT1A, TOPBP1, CHMP2B, SH3GL2, LRPPRC, TBL1XR1, CBX5, SLC30A8, RREB1, PMPCB, HAUS3, INSR, TRIM27, CNOT7, MAPK14, PAFAH1B2, CENPF, KAT6A, IPMK, PHIP, SMARCC1, SARNP, ANXA11, SIRT5, TPM3, VCAN, H2AZ2, ST6GAL1, PLSCR1, RAB37, PPP1R12A, NR5A2, TRIM37, GSTK1, KERA, ROR1, STX7, PIKFYVE, PRSS16, FRS2, SORL1, KLHL5, SLC11A2, VTI1B

Column: 9426204.f12.xlsx-B_Cellular_Component-Unnamed_26
Caption: Supplementary Table 3: sequences of primers used for RT-qPCR  Click here for additional data file
Genes (47): NOP58, TFDP1, KERA, KAT6A, KPNB1, DNAJC19, PA2G4, SLC5A7, MME, BNIP3L, PAX6, KATNAL1, CMTM6, TMEM192, LRIF1, CHST6, RAE1, GAN, DOP1A, WDR75, NSMCE2, AGO3, TSC1, ADAM17, IFT80, LLPH, COL4A1, TMEM106B, CNTN4, RABGAP1L, TUBB, CYBB, GABRA3, ATRX, TUBB2B, EEF1A1, KATNAL2, CKAP2L, RAB27A, CD33, TRAF6, CLPX, ESCO1, BMP2K, DST, CHMP2B, PIK3C3

Column: 9426204.f12.xlsx-B_Cellular_Component-Unnamed_27
Caption: Supplementary Table 3: sequences of primers used for RT-qPCR  Click here for additional data file
Genes (44): RAP2B, TLR8, H2AZ2, TFDP2, HRNR, SRSF2, CYBB, SARNP, MSL3, KLHL8, THOC2, DNAJC13, KATNAL1, MRPS25, RAPGEF2, BDNF, RAB2A, AP3B1, DST, ANO6, DNTTIP2, HAUS3, RREB1, CLEC4C, ROR2, ACTR8, TBL1XR1, SACM1L, CD177, KCNQ3, ALDH5A1, RAB27A, AGTPBP1, RAB4A, SAMD4A, STX7, MRPS23, SHROOM4, VCL, IL23A, ZNF397, KIF26B, RAB10, RAB38

Column: 9426204.f12.xlsx-B_Cellular_Component-Unnamed_28
Caption: Supplementary Table 3: sequences of primers used for RT-qPCR  Click here for additional data file
Genes (44): CALM3, ANXA11, DYNLL2, APC, MED4, PXK, ANO6, LTF, ACSL5, CYB561A3, HAUS3, KCNQ5, ACTR8, DNAJC3, NSF, UQCC2, AP3B1, PABPC1, KATNAL2, ZNF675, PPBP, PAX6, PAQR3, IFT80, TAF4B, COL4A3, NOP58, VCAM1, SPOPL, PCYOX1, COBL, CMC1, PHIP, MTSS1, QPCT, YME1L1, FGF13, SRSF3, FAS, CAV2, ACTN1, PIK3C3, PLRG1, MTHFD2

Column: 9426204.f12.xlsx-B_Cellular_Component-Unnamed_29
Caption: Supplementary Table 3: sequences of primers used for RT-qPCR  Click here for additional data file
Genes (42): SAMD4A, PAFAH1B1, PAX5, STX7, SRSF3, SCN2A, SLC11A2, UBE2A, RHOH, SCAMP1, CD226, ASB4, CD2AP, ALPK3, ZBTB33, UCHL5, TLR3, KATNAL2, FAM76B, PDE12, VCAN, TUBAL3, NOSIP, RAB30, RPL28, FGF13, PDGFB, PLAUR, ACTR8, ANK3, WDR35, CLEC4C, COL8A2, MRPS22, ATP11B, LNPEP, FZD5, SLC30A6, ESCO2, DSG1, GTF2F2, TAF3

Column: 9426204.f12.xlsx-B_Cellular_Component-Unnamed_30
Caption: Supplementary Table 3: sequences of primers used for RT-qPCR  Click here for additional data file
Genes (42): KBTBD7, ACTR8, RRAS2, TSPAN14, PPIA, DNAJC13, AGTR2, HOXB2, MAN2B2, MTHFD2L, UQCC1, PLG, ERP44, ACSL5, ST6GAL1, KIF26B, TEK, SLC5A7, HLA-DPB1, ZDHHC13, MMGT1, RAB5A, MED6, CALM1, NEDD9, RRAGD, SLC11A2, RUNX2, HCN4, THAP1, FAM76B, FBXO11, CYB561A3, ANK3, PLRG1, CCSAP, TNRC6A, SLC29A3, COL6A3, DYNLL2, EEF1A1, CALM3

Column: 9426204.f12.xlsx-B_Cellular_Component-Unnamed_31
Caption: Supplementary Table 3: sequences of primers used for RT-qPCR  Click here for additional data file
Genes (42): LIG3, IL1RAPL1, RAB38, GTF2F2, PA2G4, ESR1, TENT4A, TLR6, DCP2, TIRAP, SET, SFPQ, PI4K2A, CILK1, LLGL1, MRPS23, YWHAZ, PAX5, WDR35, ANAPC1, GAS2, FDX1, CALM1, TMEM106B, THAP2, PRKD1, MMS22L, PPIG, GOLGA8J, ADAM17, PAFAH1B2, STX7, SLAIN2, HOXB2, HAUS2, GNS, CHST6, TSPAN14, GDAP2, FRK, RAP2B, COL11A1

Column: 9426204.f12.xlsx-B_Cellular_Component-Unnamed_32
Caption: Supplementary Table 3: sequences of primers used for RT-qPCR  Click here for additional data file
Genes (37): ZFP42, PI4K2A, HLA-A, PEAK1, CEP44, TFAM, SREK1, SENP1, TTI2, CCSAP, CRIPTO, DCUN1D3, GTPBP8, HLA-DQB1, F2R, ARHGAP32, PPIG, SDC2, TEK, MTSS1, MRPS21, RBFOX1, ESRP1, RBL1, THAP1, RAP2B, DLC1, SMARCA2, KPNB1, PLAC8, EEF1A1, CCNB2, PRKD1, RAB38, NF1, HRNR, SHROOM4

Column: 9426204.f12.xlsx-B_Cellular_Component-Unnamed_33
Caption: Supplementary Table 3: sequences of primers used for RT-qPCR  Click here for additional data file
Genes (36): KAT2B, HAUS2, CLPX, PDGFB, PI4K2A, FGF13, PHIP, KAT6A, RAB37, DNAJC3, STRN, GNAI3, SRSF5, SUCLG2, NFIB, VCL, VPS4A, CLCN5, DNM3, PTGFR, CILK1, ADAM17, MTSS1, SACM1L, TBC1D23, MRPL48, DSN1, SPECC1L, UCHL5, YME1L1, IL17RD, TAF1D, SLC11A2, QPCT, SREK1, MAF

Column: 9426204.f12.xlsx-B_Cellular_Component-Unnamed_34
Caption: Supplementary Table 3: sequences of primers used for RT-qPCR  Click here for additional data file
Genes (34): PEAK1, HAP1, CMPK1, RRAGD, DSG1, KIF3A, DNAJC13, SNX18, SLC9B2, GOLGA8N, LANCL2, SLU7, MCM4, GTF2A1, ADCYAP1R1, PAQR3, SRSF5, NDUFS1, OSTM1, CAMK4, ZFP42, CD2AP, TLR3, SOD2, CAND1, PHOX2B, DLC1, TTI2, PTGS2, AKAP6, ARHGAP32, PRCP, LGR5, RAB37

Column: 9426204.f12.xlsx-B_Cellular_Component-Unnamed_35
Caption: Supplementary Table 3: sequences of primers used for RT-qPCR  Click here for additional data file
Genes (32): GAS2, PSEN1, FRK, UBE2N, GNAQ, RPL37A, CD47, MCM6, CIMAP3, NFIB, SMCR8, SCO1, DNM3, GTF2A2, QPCT, TAF1A, SRSF5, LNPEP, KAT2B, DNA2, RAB33B, LTBP1, TTR, CLPX, TRIM59, GLYR1, ANP32E, PCDH10, SLC29A3, OPTN, RUNX2, FGF13

Column: 9426204.f12.xlsx-B_Cellular_Component-Unnamed_36
Caption: Supplementary Table 3: sequences of primers used for RT-qPCR  Click here for additional data file
Genes (32): HSP90B1, NOSIP, MTHFD2, PI4K2A, CD47, TAPBP, MAPK1, DNA2, LTF, HPN, COL19A1, TAF4B, POLR1B, ALPK3, FTO, KRIT1, RRAGD, HAP1, MT-ATP8, ATF3, CPEB3, ASF1A, FRMD3, PLD1, ALDH7A1, GNB4, LLGL1, RAPGEF2, PLEKHH2, HLA-A, MTF2, FER

Column: 9426204.f12.xlsx-B_Cellular_Component-Unnamed_37
Caption: Supplementary Table 3: sequences of primers used for RT-qPCR  Click here for additional data file
Genes (31): RPL28, ABCB5, PCYOX1, ITGA6, FECH, LLGL1, HLA-DPB1, LRIF1, HSP90B1, GNAI1, ARSB, FRK, ZNF397, ANKRD17, SPECC1L, RAB30, RBM8A, PI4K2A, MTHFD2L, SORL1, SSX2IP, MTDH, PAFAH1B2, COX6B1, ZDHHC13, MAP7, CAMK4, PRKAA1, THAP6, SGK3, CREB1

Column: 9426204.f12.xlsx-B_Cellular_Component-Unnamed_38
Caption: Supplementary Table 3: sequences of primers used for RT-qPCR  Click here for additional data file
Genes (30): PAXIP1, ADAM17, TPPP, ASF1A, UBE2N, RPAP2, TLR8, GCOM1, SLC9B2, PKHD1, ATP5F1A, POGLUT3, AMOTL1, HLA-A, TMEM106B, PAFAH1B1, KPNB1, PRKAA2, VTI1B, PABPC1, LPAR1, HOXB5, HDAC2, HNRNPK, RAB5A, FDX1, HLA-DQB1, TRIM59, YTHDC1, TMEM165

Column: 9426204.f12.xlsx-B_Cellular_Component-Unnamed_39
Caption: Supplementary Table 3: sequences of primers used for RT-qPCR  Click here for additional data file
Genes (30): B4GALT6, TAF4B, SLC38A9, CD46, HAP1, ARSK, YME1L1, PIKFYVE, ALPK3, SCAMP1, MARK1, AK4, PDS5A, HDAC2, TGFB2, PLEKHH2, SP1, CYB5R4, PHIP, TUBB2B, CSTF2, ASAH1, SLCO5A1, DCTN5, NUFIP2, SLC25A16, VCL, RBM8A, SHANK2, DSN1

Column: 9426204.f12.xlsx-B_Cellular_Component-Unnamed_40
Caption: Supplementary Table 3: sequences of primers used for RT-qPCR  Click here for additional data file
Genes (30): DCTN2, APOOL, ZBTB1, ATXN1, HADHB, POLR3D, CALCRL, AKNA, IL17RD, PAFAH1B2, TFAM, ATP6V1C1, PPIA, RBBP4, LRIF1, FPR3, KMT2A, RHCG, PI4K2A, YTHDC1, LTF, PDGFC, TLR3, RAB38, PDHB, PREPL, PLN, OPTN, NUFIP1, CLASP2

Column: 9426204.f12.xlsx-B_Cellular_Component-Unnamed_41
Caption: Supplementary Table 3: sequences of primers used for RT-qPCR  Click here for additional data file
Genes (29): IDH1, TLR3, BRMS1L, FRMD6, NUGGC, RNF213, RAB33B, TNKS2, NRIP1, SATB1, CPEB4, SLC29A3, RAB5A, ZBTB4, SUCLG2, SYNPO2, DCTN2, HOXB5, WDFY2, KLHL4, UGGT2, SLC5A1, PHLDB2, ATP6V1C2, SRSF1, SDC2, PAFAH1B1, NDUFAB1, FOXO3

Column: 9426204.f12.xlsx-B_Cellular_Component-Unnamed_42
Caption: Supplementary Table 3: sequences of primers used for RT-qPCR  Click here for additional data file
Genes (26): HIF1A, CD44, CSTF2, ORC2, PRDX3, DCTN4, VTI1B, DCTN5, FPR2, CMPK2, VPS53, STEAP2, YME1L1, PURA, LLGL1, DHX33, OPTN, AGL, PEAK1, WDR13, TAPBP, VPS4A, UGGT1, ZFP42, PI4K2A, ROCK2

Column: 9426204.f12.xlsx-B_Cellular_Component-Unnamed_43
Caption: Supplementary Table 3: sequences of primers used for RT-qPCR  Click here for additional data file
Genes (27): S100A16, PXK, ZBTB1, DSN1, CDC50A, VDAC2, GOLGA8A, PI4K2A, MTDH, HLA-DQB1, SPECC1L, DOP1A, LRPPRC, PCDH19, MCMBP, FIGNL1, CCNB3, ASXL2, ARSB, GNAI3, MICU3, VCL, RAB5A, RAB27A, DCTN4, IQGAP2, NFS1

Column: 9426204.f12.xlsx-B_Cellular_Component-Unnamed_44
Caption: Supplementary Table 3: sequences of primers used for RT-qPCR  Click here for additional data file
Genes (25): FBLN7, CRTAP, NOX1, BCLAF1, AGBL5, OXCT1, HMBOX1, GCG, MBIP, ANP32E, DCX, RAB38, CCNB3, CORO1C, HLA-DQB1, WDR59, L2HGDH, VPS4A, RPAP2, UBQLN1, AKNA, PCDH18, RAB30, SMARCE1, CXCR4

Column: 9426204.f12.xlsx-B_Cellular_Component-Unnamed_45
Caption: Supplementary Table 3: sequences of primers used for RT-qPCR  Click here for additional data file
Genes (25): CEP85L, SMAD2, DSN1, LLGL1, POLR2D, POLR3G, LIMA1, ABCA5, FBLIM1, NUDT21, SLC25A12, TMBIM4, PRDM10, SURF6, DNA2, DCTN2, SLC5A3, PSEN1, TP53BP2, PPBP, HSPA5, CBR4, ORC6, NOTCH2, PHIP

Column: 9426204.f12.xlsx-B_Cellular_Component-Unnamed_46
Caption: Supplementary Table 3: sequences of primers used for RT-qPCR  Click here for additional data file
Genes (24): LPXN, RBBP4, PA2G4, RAB1A, TPPP, SLC25A4, CENPF, PLD1, ZBTB4, SYNPO2, CALD1, SURF4, HMBOX1, MXD1, GRIN2A, GNAI3, ALDH7A1, UBE2A, ROCK2, TLR8, LLPH, COL24A1, TNIK, TRMT10C

Column: 9426204.f12.xlsx-B_Cellular_Component-Unnamed_47
Caption: Supplementary Table 3: sequences of primers used for RT-qPCR  Click here for additional data file
Genes (24): HIF1A, PI4K2A, CMTM6, SLAIN2, HS3ST3A1, ESR1, EIF4E, DCTN4, RAB38, GNS, HIVEP1, FER, NEXN, STK38L, MCU, SNRPB2, HAP1, TSPAN8, GCG, ASF1A, UQCC2, ZC3H14, MAPK14, TNKS2

Column: 9426204.f12.xlsx-B_Cellular_Component-Unnamed_48
Caption: Supplementary Table 3: sequences of primers used for RT-qPCR  Click here for additional data file
Genes (23): APC, ZC3H13, FLRT2, FECH, RAD21, GNAI1, GSR, BMP4, VPS4A, FLNB, LMAN2L, TMEM192, ZC3H15, RNF2, PHLDB2, PSEN1, HRNR, SMARCA2, PRKD1, ATP9B, COX20, LPXN, EGFR

Column: 9426204.f12.xlsx-B_Cellular_Component-Unnamed_49
Caption: Supplementary Table 3: sequences of primers used for RT-qPCR  Click here for additional data file
Genes (21): PHOX2B, N4BP1, PDLIM5, SOD2, CEP85L, KIF26B, MTDH, PCDHA1, SF3B1, GNAI1, ERP44, TMEM165, TBC1D23, CORO1C, LLGL1, NRIP1, GOSR1, VTI1B, COX15, DNAJC13, ALX1

Column: 9426204.f12.xlsx-B_Cellular_Component-Unnamed_50
Caption: Supplementary Table 3: sequences of primers used for RT-qPCR  Click here for additional data file
Genes (22): LNPEP, MAOA, B4GALT6, WARS2, PKHD1, GCNT1, ZNF300, ANKH, WASF2, ORC2, SNX2, ZC3H13, P4HA1, GNAI3, HSP90B1, CENPF, ARFGEF1, DLC1, ZC3H14, SASS6, DSN1, VCL

Column: 9426204.f12.xlsx-B_Cellular_Component-Unnamed_51
Caption: Supplementary Table 3: sequences of primers used for RT-qPCR  Click here for additional data file
Genes (22): MYH10, MCMBP, MRPL19, ZC3H14, DYNC2LI1, RREB1, ALDH6A1, QPCT, AP2B1, HMBOX1, RAB4A, SLC38A9, FER, TUBGCP4, OPTN, GNAI3, MGAT4A, KANK2, SLAIN2, LIMA1, ZNF146, FLRT3

Column: 9426204.f12.xlsx-B_Cellular_Component-Unnamed_52
Caption: Supplementary Table 3: sequences of primers used for RT-qPCR  Click here for additional data file
Genes (22): TEK, FLRT2, GDAP2, BDNF, CBX5, PLAGL1, COL5A2, AK4, IFT74, POLR2M, FRK, ARL1, TMLHE, KCNMB2, PSMD10, GPC5, SRSF10, PSEN1, TLR3, STAG2, GINS1, RREB1

Column: 9426204.f12.xlsx-B_Cellular_Component-Unnamed_53
Caption: Supplementary Table 3: sequences of primers used for RT-qPCR  Click here for additional data file
Genes (20): PCDHA5, ZNF397, PSEN1, RHOBTB3, IQSEC1, FGF13, DNAJC10, PDP2, HNRNPK, GPC4, MAPK1, N4BP1, SMARCE1, GNAI1, RDX, S100PBP, CAV2, CCNB2, PI4K2A, POLR2D

Column: 9426204.f12.xlsx-B_Cellular_Component-Unnamed_54
Caption: Supplementary Table 3: sequences of primers used for RT-qPCR  Click here for additional data file
Genes (19): BARD1, OSBPL3, HIGD1A, PA2G4, SH3BP5, TNKS2, SP1, DSTN, LPXN, COL9A1, CLCN5, SYNPO2, HLA-DQB1, GPC6, SMAD2, PCDHA4, LYRM4, PDGFB, PKHD1

Column: 9426204.f12.xlsx-B_Cellular_Component-Unnamed_55
Caption: Supplementary Table 3: sequences of primers used for RT-qPCR  Click here for additional data file
Genes (18): ARSB, OSTM1, RHOBTB3, TRMT5, CPSF6, KIF3A, DYNC2LI1, TRERF1, NOTCH2, FLNB, ZDHHC21, GALNT1, PARVA, STXBP5, POLR3D, COL20A1, NHS, FOXO3

Column: 9426204.f12.xlsx-B_Cellular_Component-Unnamed_56
Caption: Supplementary Table 3: sequences of primers used for RT-qPCR  Click here for additional data file
Genes (19): RAB1A, RAB23, FOXO1, CBX5, CALU, HIVEP1, SLAIN2, ATP6V1C1, NDUFAB1, GNAQ, BDNF, CLASP2, RCL1, ASXL2, IFT74, TMEM192, CDC42BPB, PCDHA3, ATP2C1

Column: 9426204.f12.xlsx-B_Cellular_Component-Unnamed_57
Caption: Supplementary Table 3: sequences of primers used for RT-qPCR  Click here for additional data file
Genes (20): YLPM1, PRDX3, HS3ST3A1, GINS4, CCNB2, FBN1, IQGAP2, YES1, SARDH, POLR3G, PCDHA2, ATP6V1C2, MOB1B, POLR2F, CBX4, TMEM165, GNB4, EIF2AK2, ORC2, CDC42BPA

Column: 9426204.f12.xlsx-B_Cellular_Component-Unnamed_58
Caption: Supplementary Table 3: sequences of primers used for RT-qPCR  Click here for additional data file
Genes (19): HLA-DPB1, MXD1, LMAN2L, FUT6, RPA1, HSPA5, BDNF, VTI1B, BCL2L11, TRMT61B, PCDHA9, CORO1C, TAF1D, POC1B, ANLN, ZNF35, ALX1, CDC5L, MOB1A

Column: 9426204.f12.xlsx-B_Cellular_Component-Unnamed_59
Caption: Supplementary Table 3: sequences of primers used for RT-qPCR  Click here for additional data file
Genes (16): CCNB2, UBE2A, GOSR1, ARHGAP32, DIAPH2, DISC1, PPARGC1A, CAV2, LMAN1, PCDHA8, MAPK14, KIF3A, LRPPRC, CD164, RHOT1, UQCC2

Column: 9426204.f12.xlsx-B_Cellular_Component-Unnamed_60
Caption: Supplementary Table 3: sequences of primers used for RT-qPCR  Click here for additional data file
Genes (15): RREB1, RAB23, LIMA1, PAG1, HRNR, ZZZ3, RDX, NR4A2, BLOC1S2, WDR59, TFAP2A, FER, FUT9, ESR1, GCNT1

Column: 9426204.f12.xlsx-B_Cellular_Component-Unnamed_61
Caption: Supplementary Table 3: sequences of primers used for RT-qPCR  Click here for additional data file
Genes (15): ATF7IP, ARPC2, GNL3L, GNAI3, CHERP, MAN2A1, PCDHA7, SPRY4, EPB41L5, ORC2, SMARCA2, SMU1, HIVEP1, NEK9, ABCA5

Column: 9426204.f12.xlsx-B_Cellular_Component-Unnamed_62
Caption: Supplementary Table 3: sequences of primers used for RT-qPCR  Click here for additional data file
Genes (15): CNOT7, MGAT5, ARL1, PHOX2B, COX11, RGCC, PARVA, PUM2, SNTG1, DLC1, TMEM192, ANKRD26, PCDHA6, POC1B, POLR2M

Column: 9426204.f12.xlsx-B_Cellular_Component-Unnamed_63
Caption: Supplementary Table 3: sequences of primers used for RT-qPCR  Click here for additional data file
Genes (16): SPRTN, PDGFB, RAB27A, DISC1, DSEL, RIPK1, APC, FILIP1, CBX5, FER, STK24, RANBP3, CALD1, MSR1, RAB10, POLR3D

Column: 9426204.f12.xlsx-B_Cellular_Component-Unnamed_64
Caption: Supplementary Table 3: sequences of primers used for RT-qPCR  Click here for additional data file
Genes (15): CBX4, AGGF1, PCGF5, SPRTN, PTPRN2, VPS53, ZNF655, TPPP, HNRNPK, TEK, DNAJC13, TPP2, TFAP2A, ZDHHC21, KIF3A

Column: 9426204.f12.xlsx-B_Cellular_Component-Unnamed_65
Caption: Supplementary Table 3: sequences of primers used for RT-qPCR  Click here for additional data file
Genes (16): TAF1A, ARPC2, CEP43, EYA1, SP1, NEK9, INTS7, PDGFC, CEP350, BRWD1, LNPEP, TRIP11, GPR15, INTS6, ARGLU1, ATP2C1

Column: 9426204.f12.xlsx-B_Cellular_Component-Unnamed_66
Caption: Supplementary Table 3: sequences of primers used for RT-qPCR  Click here for additional data file
Genes (14): AGGF1, MAP7, GDAP2, HOXD9, DNAJC19, POLR3D, FUT6, ST3GAL6, FAP, UQCC2, TAB1, NCKAP5L, FZD5, ANKRD26

Column: 9426204.f12.xlsx-B_Cellular_Component-Unnamed_67
Caption: Supplementary Table 3: sequences of primers used for RT-qPCR  Click here for additional data file
Genes (13): CCDC14, FBXL4, COA4, BRMS1L, CHSY3, RANBP3, ELP2, STK38L, TOP2A, LMAN1, DLC1, CADM1, ZNF217

Column: 9426204.f12.xlsx-B_Cellular_Component-Unnamed_68
Caption: Supplementary Table 3: sequences of primers used for RT-qPCR  Click here for additional data file
Genes (14): SCLT1, RAB6A, MAPK1, CLCN5, TUT4, CADM2, PCGF5, FUT9, MOAP1, SLC2A4RG, TRIP12, ASXL2, CD9, ELP4

Column: 9426204.f12.xlsx-B_Cellular_Component-Unnamed_69
Caption: Supplementary Table 3: sequences of primers used for RT-qPCR  Click here for additional data file
Genes (14): OSTM1, RPRD2, APOOL, HIPK1, SETD7, ANP32E, TAB1, MAN2A1, CEP350, ARFGEF1, FLNB, INSR, TENM1, KRAS

Column: 9426204.f12.xlsx-B_Cellular_Component-Unnamed_70
Caption: Supplementary Table 3: sequences of primers used for RT-qPCR  Click here for additional data file
Genes (14): NCKAP5L, HIPK3, SPHKAP, FBXL4, IGF2BP2, GALNT7, SIX1, SNTB1, POLR3G, SLC10A2, MAN2B2, MIB1, MGAT5, THRB

Column: 9426204.f12.xlsx-B_Cellular_Component-Unnamed_71
Caption: Supplementary Table 3: sequences of primers used for RT-qPCR  Click here for additional data file
Genes (14): TARBP2, GNAQ, PDLIM5, BDNF, SLC35A3, DSEL, NUDT21, PIK3CB, SNTB2, CCDC14, HP1BP3, LNPEP, NABP1, SLC2A4RG

Column: 9426204.f12.xlsx-B_Cellular_Component-Unnamed_72
Caption: Supplementary Table 3: sequences of primers used for RT-qPCR  Click here for additional data file
Genes (12): ST8SIA1, CHMP2B, SCLT1, NCAPG2, GTF2H5, DISC1, STON2, MXD1, PDGFC, GRIN2B, NEDD1, UQCC2

Column: 9426204.f12.xlsx-B_Cellular_Component-Unnamed_73
Caption: Supplementary Table 3: sequences of primers used for RT-qPCR  Click here for additional data file
Genes (11): ST3GAL6, BRI3BP, PPWD1, NUDT21, KLHL4, CHD2, GNB4, ST8SIA2, CDK6, SLC16A14, WASF2

Column: 9426204.f12.xlsx-B_Cellular_Component-Unnamed_74
Caption: Supplementary Table 3: sequences of primers used for RT-qPCR  Click here for additional data file
Genes (10): CHSY3, PHF7, MARK1, CNOT7, PHF8, HLA-DPB1, RGCC, DCLK1, HIPK1, GALNT1

Column: 9426204.f12.xlsx-B_Cellular_Component-Unnamed_75
Caption: Supplementary Table 3: sequences of primers used for RT-qPCR  Click here for additional data file
Genes (10): WDR13, COIL, AFF3, GPR137B, POLR3A, DSTN, RAB6A, ALDH6A1, SURF4, APC

Column: 9426204.f12.xlsx-B_Cellular_Component-Unnamed_76
Caption: Supplementary Table 3: sequences of primers used for RT-qPCR  Click here for additional data file
Genes (10): C1GALT1, HOXC10, LYRM4, KIAA0586, MIB1, ATP9B, AKAP11, PARVA, AMACR, SLC6A5

Column: 9426204.f12.xlsx-B_Cellular_Component-Unnamed_77
Caption: Supplementary Table 3: sequences of primers used for RT-qPCR  Click here for additional data file
Genes (10): P4HA1, AFF2, NUDT21, POLR3D, SASS6, CLASP2, TNFSF4, NKRF, RAB39A, KLHL4

Column: 9426204.f12.xlsx-B_Cellular_Component-Unnamed_78
Caption: Supplementary Table 3: sequences of primers used for RT-qPCR  Click here for additional data file
Genes (10): CDC42BPB, NEDD1, ARFGEF1, RAB39B, UTP14C, COIL, POLR3E, NEK10, MAFF, PCDHB5

Column: 9426204.f12.xlsx-B_Cellular_Component-Unnamed_79
Caption: Supplementary Table 3: sequences of primers used for RT-qPCR  Click here for additional data file
Genes (10): CDK6, SMARCA2, TNFSF8, PRMT6, B3GALT6, ZMYM2, POLR3F, CEP43, BCL2, GALNT7

Column: 9426204.f12.xlsx-B_Cellular_Component-Unnamed_80
Caption: Supplementary Table 3: sequences of primers used for RT-qPCR  Click here for additional data file
Genes (10): PCDHB4, CALM3, EMX1, LRPPRC, SART3, SLC35A3, SORL1, RGCC, TPP2, ACO1

Column: 9426204.f12.xlsx-B_Cellular_Component-Unnamed_81
Caption: Supplementary Table 3: sequences of primers used for RT-qPCR  Click here for additional data file
Genes (10): APC, TUBGCP4, MGAT4C, PCDHB3, AGBL5, ZIC2, SFXN1, ST8SIA1, POLR3G, WDR36

Column: 9426204.f12.xlsx-B_Cellular_Component-Unnamed_82
Caption: Supplementary Table 3: sequences of primers used for RT-qPCR  Click here for additional data file
Genes (10): ST8SIA2, EXT2, URB2, GRSF1, KIAA0586, UBXN7, CALM1, ANLN, TAF4B, SCN2A

Column: 9426204.f12.xlsx-B_Cellular_Component-Unnamed_83
Caption: Supplementary Table 3: sequences of primers used for RT-qPCR  Click here for additional data file
Genes (9): MXD1, ARHGAP32, GALNT1, CD200, SASS6, FAS, TOPBP1, CEP44, ZFX

Column: 9426204.f12.xlsx-B_Cellular_Component-Unnamed_84
Caption: Supplementary Table 3: sequences of primers used for RT-qPCR  Click here for additional data file
Genes (9): XAF1, FER, UTP25, INTS7, SURF4, NEK10, SLC22A9, BCAS2, PIKFYVE

Column: 9426204.f12.xlsx-B_Cellular_Component-Unnamed_85
Caption: Supplementary Table 3: sequences of primers used for RT-qPCR  Click here for additional data file
Genes (9): DDX19B, GABRB3, ARPC2, TAF3, NCOA2, GOLGA6D, CEP43, MCU, C1GALT1

Column: 9426204.f12.xlsx-B_Cellular_Component-Unnamed_86
Caption: Supplementary Table 3: sequences of primers used for RT-qPCR  Click here for additional data file
Genes (9): POLR3K, KLF11, CALM3, COX20, MGAT4A, PLSCR1, DDR1, RAB39A, SESTD1

Column: 9426204.f12.xlsx-B_Cellular_Component-Unnamed_87
Caption: Supplementary Table 3: sequences of primers used for RT-qPCR  Click here for additional data file
Genes (8): FILIP1, HLA-DPB1, TUBGCP4, CREBZF, GABRB2, RAB39B, RCN2, BRD1

Column: 9426204.f12.xlsx-B_Cellular_Component-Unnamed_88
Caption: Supplementary Table 3: sequences of primers used for RT-qPCR  Click here for additional data file
Genes (8): B3GALT6, TEK, GFM1, TRIP11, ACOX1, ATRX, TUBGCP4, TENM1

Column: 9426204.f12.xlsx-B_Cellular_Component-Unnamed_89
Caption: Supplementary Table 3: sequences of primers used for RT-qPCR  Click here for additional data file
Genes (8): LGR5, POLR1B, CALM1, INTS6, RAB27B, PRPF40A, CD40, FASTKD2

Column: 9426204.f12.xlsx-B_Cellular_Component-Unnamed_90
Caption: Supplementary Table 3: sequences of primers used for RT-qPCR  Click here for additional data file
Genes (7): IL16, GABRB1, ANG, CEP44, ACSM2A, BET1, SORL1

Column: 9426204.f12.xlsx-B_Cellular_Component-Unnamed_91
Caption: Supplementary Table 3: sequences of primers used for RT-qPCR  Click here for additional data file
Genes (5): IDE, MGAT4C, ERGIC2, KCNC2, PLRG1

Column: 9426204.f12.xlsx-B_Cellular_Component-Unnamed_92
Caption: Supplementary Table 3: sequences of primers used for RT-qPCR  Click here for additional data file
Genes (5): RAB10, PAFAH1B2, SFPQ, SLC6A1, TFCP2L1

Column: 9426204.f12.xlsx-B_Cellular_Component-Unnamed_93
Caption: Supplementary Table 3: sequences of primers used for RT-qPCR  Click here for additional data file
Genes (5): C8A, SF3B3, TENT4A, ADO, EXT2

Column: 9426204.f12.xlsx-B_Cellular_Component-Unnamed_94
Caption: Supplementary Table 3: sequences of primers used for RT-qPCR  Click here for additional data file
Genes (5): ESRP1, PTPRG, NUFIP1, PIKFYVE, ATP5MC1

Column: 9426204.f12.xlsx-B_Cellular_Component-Unnamed_95
Caption: Supplementary Table 3: sequences of primers used for RT-qPCR  Click here for additional data file
Genes (5): NRXN1, BMP2K, MGAT4A, ROBO1, ACSM2B

Column: 9426204.f12.xlsx-B_Cellular_Component-Unnamed_96
Caption: Supplementary Table 3: sequences of primers used for RT-qPCR  Click here for additional data file
Genes (5): HLA-DPB1, SLU7, GABRR2, MAK16, HEBP2

Column: 9426204.f12.xlsx-B_Cellular_Component-Unnamed_97
Caption: Supplementary Table 3: sequences of primers used for RT-qPCR  Click here for additional data file
Genes (5): TRIP11, MRPL3, GNAI3, FLVCR1, PRKAA1

Column: 9426204.f12.xlsx-B_Cellular_Component-Unnamed_98
Caption: Supplementary Table 3: sequences of primers used for RT-qPCR  Click here for additional data file
Genes (5): SPTY2D1, BET1, FUNDC2, OLR1, PLEKHH2

Column: 9426204.f12.xlsx-C_Molecular_Function-Genes
Caption: Supplementary Table 3: sequences of primers used for RT-qPCR  Click here for additional data file
Genes (537): JMJD1C, MDFIC, OTUD4, ERBB3, TRMT10C, ATP8B3, VCAM1, MAP10, CEMIP2, RCC2, ANGPTL3, LTBP1, ITGB3, CD36, CLSTN1, ARB2A, SLC35A3, NCOA1, ZNF177, PPP1CB, RPP14, POLR2F, CNOT6, EPHA6, B3GALT5, MME, TOP2A, SLC5A1, PITPNC1, NR4A2, INHBA, IPMK, ZBTB1, ARRDC3, SRP19, CBL, CATSPER2, BTG1, GMPS, CMPK1, NRCAM, GAB1, RHOH, YAP1, FGF9, GJD2, ATP2A2, PHLPP2, OSBPL3, HDAC2, TBC1D5, TIMM17A, TFRC, PIK3CB, ACOX1, ST3GAL6, PSMC4, KATNAL1, CDKL2, SERPINB10, SLC9A4, PCSK1, IGF2BP1, PEX5L, TUBGCP4, CENPF, AHR, SP1, NFS1, SLC24A2, CDS1, TDG, CDC5L, TRMT61B, GNAQ, GABRA2, SLC5A7, MPPE1, UBE2K, UGT2B10, HCN4, MIA2, POLR2D, SLC22A9, UCHL3, RIPK1, TENT4B, DYRK3, METTL14, TXNDC12, HAP1, MYO10, PHF8, CHEK1, RCAN1, HMBOX1, COL4A1, CALM3, ELOVL2, SPTY2D1, SLC15A2, KDM5A, ATIC, AMER2, SLC38A1, PLXNA3, DNM3, KCNK5, THRB, PTPRN2, BICD1, ITGB1, FAM13B, AKNA, GEN1, HSD11B1, NSF, C2CD5, FTO, ANKH, RNF19B, TPR, CPEB2, IVNS1ABP, UGGT2, FZD3, ORC6, SLC36A2, DAGLA, DUSP3, NT5DC3, PPP1R14B, SMARCE1, RNF20, ACTR3, BCL2, MAPK10, GRIN3A, LIMA1, SEMA5A, SLC25A4, PER3, NSUN3, PTPN13, TSHR, CHST6, KCNMB1, INPP5E, RPE, ZFP36, MDH1B, CLU, CYB5R4, TCEAL5, LIG4, RPA1, AIMP1, TGFB2, ECM2, TNKS2, BDNF, RANBP3, CYBB, SH3RF2, UBR1, PRMT2, MTMR8, TFAP2A, AP2B1, CYP26B1, ENTPD1, AVPR1A, TSNAX, EDNRA, CD160, OPN5, ABCC9, CYP4F12, ABCB1, CMKLR2, DROSHA, SOSTDC1, CALM1, GALNT1, SIK1, TNFSF4, KCNMB2, MOGAT3, LIPA, SCARB2, MECP2, ADH6, NLGN1, MOB1B, CCL13, EIF3M, VCAN, HTR2C, SIRT5, S1PR1, ABI2, YY1, FER, PAWR, TSHZ3, TUBAL3, IDI1, KCNJ10, SLC20A2, ATE1, SHC4, CA13, NNMT, SLC2A14, GCLC, MYOG, GRIA2, TRA2B, SLC10A6, CRP, OSBPL8, KCNG3, GABRB1, GTF2A1, CNOT7, DNA2, MKKS, STEAP2, SAMD8, INSR, PKD2, RYK, ST8SIA1, NOP58, NDUFB5, CBX4, IFNE, SNRPB2, LNPEP, PURA, DAP, TAF4B, WNT2B, HEYL, SETD2, CAMK1D, C1GALT1, DBR1, ACER3, ACVR1, FRS2, RTF1, CAMK4, CASD1, STS, P2RX7, ADAM17, CPSF6, SESTD1, ATXN1, AGO1, PHF20, MAPKAP1, CD40, RGCC, RHOBTB3, P2RY14, GALNT7, USP15, MEF2A, SHE, KAT2B, PROX1, UBE2R2, CTDSP2, SLC25A16, USP13, SLC4A7, EXOC8, SLCO1B3, CYB5B, ACSM2A, NEDD4L, SLU7, PRKAR1A, SNX27, STRN, DYNC2LI1, ENPP1, PRKAA2, TUBB, PRKAA1, HLA-DQB1, OTUD7B, ANXA11, SLC7A6, CHI3L2, ATP6V1C1, CXCL10, RNF11, DNAJC19, FKBP9, KCNJ2, PDE10A, BMP4, RAB3B, ALOX15, PIKFYVE, NF1, DPP10, CHRM3, USP25, GXYLT1, EOMES, HOMER2, TUT4, LRRC8C, CLCN5, BRAP, GINS1, RTP4, NDUFS1, SLC1A1, UBA6, NPY1R, SPPL2A, DHX36, PON2, MCM4, DNAJC10, SENP6, B3GALT6, PREX2, AGBL5, APAF1, NUS1, AK4, DENND2D, ANKLE2, SYVN1, PLAAT3, ISCA2, SNX4, ATP5F1A, AWAT2, MGAT4C, DST, PLCB4, SET, ATP8A1, ATP2B4, PRMT6, KHDRBS1, MAN2B2, PPIL1, DPYD, CRCP, HMGB1, POLK, SORL1, MMGT1, MTAP, HS3ST3A1, SCAF8, SLC12A1, RC3H1, GAD1, PM20D2, BMP10, RNF144A, SLC30A6, BDH2, ACSL5, PRKCI, NQO2, PIEZO2, ONECUT2, HADHB, DCTN2, SLC9B2, PAFAH1B1, BLOC1S2, NLN, ZDHHC20, DARS1, RAB2A, LTF, DMGDH, NUDT21, AKAP13, FUT6, PGK1, CASP10, TRAF6, HEPH, TRMT9B, MAPK1, STX7, ASCC3, ALKBH1, CACNB2, ARFGEF1, NMUR2, SLC25A12, MSH3, RAB10, PDGFB, LPIN1, MTHFD2, PUS7L, DLG2, NUGGC, NUDT3, TRPC3, SIN3B, SMAD2, DDX17, PRDM5, LPCAT1, C5AR2, GMFB, NEBL, TAOK1, GRHL2, AGTR2, CALCB, EEF1A1, PLSCR1, ANLN, DLC1, YES1, WIPF1, PGAP1, AQP2, SLC41A1, PPM1A, RBM27, MED13, KCNJ3, DDI2, SLC2A9, FAP, AGO3, MPC1, LMAN1, ABCA10, KIF5C, HSPA4L, TTLL7, CYP2C8, SLC11A2, ABCG2, KMT2A, STK24, CYP39A1, MYBPC1, EPHX2, CREB1, PHKG2, OR2C3, CBR4, UNC13B, SART3, ATP1B4, NCBP2, OR5T1, ACTN1, IL17RD, PTGER4, STIM2, GPR27, SULT1C4, BAG4, SLC6A5, FABP2, SLC8A1, ALDH1A3, EBAG9, CRPPA, TAF1B, NIPBL, MAN1A2, RBBP8, AKR1C2, CPM, SACM1L, ST6GAL1, SLC26A7, PGM2L1, ETF1, CYSLTR1, DUSP2, CCNT2, PI4K2A, B4GALT6, GRIN2A, PLA2G4D, SLC2A10, UTP25, ARSK, MINPP1, TFPI, TAS2R13, NAA50, PLA2G12A, CAPN7, PRDX3, INPP4A, RDH10, BCDIN3D, COL4A3, CXADR, FASTKD2, SLC13A1, YTHDC1, GFM1, CXCL6, ABCD2, CNTF, TENT2, AADAC, POLR1B, DGKG, GSTK1, ALG6, RPS6KA3, ERP44, CERS3, EIF4EBP2, SYNPO2, ENOX2, HMGA2, ASAH1, CX3CR1, NRXN1, IQGAP2, DDR1
